Paper: PMC5838349
Gene lists read by software from the paper's tables and supplementary files (Rummagene). Names were converted to human gene symbols, whatever the organism studied; row order is not kept.

Column: ajas-31-3-429.nxml--Target_group_specificity
Caption: step at 72°C for 2 min. Glyceraldehyde-3-phosphate dehydrogenase was used as the reference gene (**Table 2**)  Reverse transcriptase polymerase chain reaction primer designTGF-βIL-10IFN-γIL-17AIL-4Foxp3GATA3T-betRORγt
Genes (5): GATA3, IL17A, IL4, TBX21, IL10
